Paper: PMC8789618
Source: Rummagene, which extracts columns of genes from supplementary tables. Genes are given as human symbols even where the study used another organism, and not in the table's order.

Column: CNR2-5-e1420-s001.docx-4-Gene
Caption: into 4‐μm slices, and then antigen retrieval was performed by boiling the slides in **1**  Supplementary Table 1 Clones, companies, and dilution conditions for the primary antibodies used in this study Supplementary Table 2. Clinicopathological features of right‐sided CRCs with or without ARID1A mutations in the NGS cohort. *Statistically significant difference (p < 0.05) Supplementary Table 3. Clinicopathological features of left‐sided CRCs with or without ARID1A mutations in the NGS cohort Supplementary Table 4. Detailed mutational status of ARID1A in the NGS cohort Supplementary Table 5. Co‐occurring mutations that were seen at significantly higher frequencies in the ARID1A‐mutant NGS cohort. *Statistically significant difference (p < 0.05)  Click here for additional data file
Genes (14): MITF, CUX1, EPHA5, USP9X, FANCL, ATM, RUNX1, PPARG, HNF1A, BRAF, GNA11, KAT6A, JAK1, MED12
